Paper: PMC12341098
Gene lists read by software from the paper's tables and supplementary files (Rummagene). Names were converted to human gene symbols, whatever the organism studied; row order is not kept.

Column: 13195_2025_Article_1834.nxml-Table_1-Gene
Genes (6): NEFM NEFH MAP2 GAPDH DBN1 NEFL
